Source: Rummagene, which extracts columns of genes from supplementary tables. Genes are given as human symbols even where the study used another organism, and not in the table's order.

Genes (5): PLCG1 TCEA2 SLC35H1 CYGB CDH23
Column: 13148_2025_Article_2001.nxml-Table_5-Gene

Paper: PMC12570728
